Paper: PMC10977810
Source: Rummagene, which extracts columns of genes from supplementary tables. Genes are given as human symbols even where the study used another organism, and not in the table's order.

Column: pone.0298956.s003.xlsx-Feuil1-Hs_Name
Genes (111): KIF20A SELENOH FOSL2 TYMS SMC2 PALD1 ALDH2 CALB2 FEN1 FKBP3 DLX2 MYCN PLOD3 CDK2 EGFL6 RELA IRF7 P4HA1 PPARD CYP26C1 RBMX FOS NOTCH3 PURA FABP7 IRF3 MSH2 MBD3 COL9A2 SOX4 CYP24A1 AP3M1 PLK1 COL2A1 FOSL1 COL4A5 NPAS4 SRPX MCM4 NCAPD2 PRDX4 MPPED2 COL11A1 PPM1G NOTCH1 RRBP1 PDIA3 ECT2 FBXO5 HNRNPAB FSCN1 RARG DLGAP5 FOSB CYP27B1 COL5A2 P3H3 MCM2 COL17A1 COL10A1 RXRA NCAPG CYP26B1 MYF6 NR1I2 CCNA2 MKI67 HELLS NFE2L1 MAFK CYP2R1 TUBA1A NEUROD4 PFN1 NR4A3 RRM1 MSH6 BIRC5 CCNF MTR SMC4 ATF3 KRT15 STMN1 CNP CYP26A1 CDCA7 HSPA5 MAB21L1 CCNB1 NEO1 KDELR2 MAD2L1 COL1A2 VDR NUSAP1 ID1 JUND TRAF4 P4HA2 FOXC1 CRABP2 FZD8 RNASEH2B HSF1 CPSF6 P3H1 ASCL1 MATN4 POLA1 INO80E
